Gene lists read by software from the paper's tables and supplementary files (Rummagene). Names were converted to human gene symbols, whatever the organism studied; row order is not kept.

Genes (5): SH2B1 NEGR1 MTCH2 TMEM18 BDNF
Column: 1471-2156-14-111-S3.docx-0-Unnamed_1
Caption: association of the non-Tag SNPs with BMI can be consulted in the Additional file **3**  Additional file 3: Table S1Individual association for the NonTag-SNPs with BMI adjusted by age and gender under an additive genetic model in Pizarra, Hortega and the pooled analysis  Click here for file

Genes (22): NPC1 SH2B1 NEGR1 FAIM2 KCTD15 ATXN2L MTCH2 INSIG2 SEC16B CTNNBL1 ADRB2 ETV5 GNPDA2 ADIPOQ HTR2C PRL MAF FTO BDNF PTER MC4R TMEM18
Column: 1471-2156-14-111.nxml--HGN
Caption: The results for the meta-analysis and the statistical heterogeneity are shown in Table **4**  Meta-analysis for the association of BMI with individual SNPs, for Pizarra and Hortega studies, and level of statistical heterogeneity for each SNPGeneFTOMC4RMTCH2NEGR1ATXN2LHTR2CADRB2SEC16BTMEM18INSIG2ADIPOQETV5GNPDA2PTERBDNFFAIM2NPC1KCTD15CTNNBL1

Genes (21): FTO TMEM18 ADRB2 ADIPOQ ATXN2L NPC1 KCTD15 CTNNBL1 ETV5 MAF SEC16B GNPDA2 INSIG2 MTCH2 MC4R FAIM2 HTR2C BDNF NEGR1 PTER PRL
Column: 1471-2156-14-111.nxml--Unnamed_0

Genes (19): FTO PTER FAIM2 ADRB2 MC4R INSIG2 NPC1 HTR2C MTCH2 ATXN2L ADIPOQ NEGR1 KCTD15 ETV5 CTNNBL1 BDNF GNPDA2 TMEM18 SEC16B
Column: 1471-2156-14-111.nxml--Unnamed_1

Paper: PMC4222487
